Paper: PMC11910144
Gene lists read by software from the paper's tables and supplementary files (Rummagene). Names were converted to human gene symbols, whatever the organism studied; row order is not kept.

Column: CTM2-15-e70270-s007.xlsx-yb2_last_down_1_2-Unnamed_1
Genes (356): DDX52, LYRM7, FN1, SLC6A6, CAP1, AP2A1, CHKA, MTDH, NUDT16L1, NADK2, PAPOLA, SDC4, FAM162A, CYFIP2, AP2M1, TMEM263, HSPA8, TMT1A, SCARB1, PPP6R2, NT5E, PFN2, PLOD1, CTNNB1, HM13, SRM, OAT, PGM1, ARHGAP18, COXFA4, RAB8B, FAF2, SEPTIN9, ACSL1, RBM3, TRAP1, HMOX1, FGB, FASTKD4, APOA1, HSPA5, P4HA1, RACGAP1, PHGDH, UAP1, CLGN, MAT2A, HEBP2, WFS1, RPS6KA3, SEC24D, RAD21, SEC23B, FGG, TJP2, PEG10, SEC61B, RPS16, RPS20, CLPP, ECHDC1, EIF2B4, ZC3HAV1L, ANPEP, PCBD1, RIOX2, TOMM70, RPL38, INF2, PABPC4, ICAM1, RPL12, ALDH18A1, CP, MGLL, CHCHD2, CA2, TTC38, NOB1, B2M, SOD2, NDRG1, EEF1A2, NDUFA11, DAD1, PCYT1A, PPAT, DNAJC2, LDHA, RPS7, HDLBP, POR, HSD17B4, DHCR24, GNG10, PRMT1, AHNAK, ALKBH5, LRP1, PUS7, IGF2R, RPL10A, GOLPH3, H1-1, BIN1, SARDH, ERGIC1, SLC18B1, PPP2R1B, B4GAT1, GPC3, ALAD, ARF1, DIABLO, SLC6A14, CDC42EP1, QDPR, WNK1, C11orf98, ELP2, MSMO1, CEACAM1, LAMC1, RPL36, RPLP0, DCTPP1, COX20, ACOX1, NHP2, TUBB2A, GOLGB1, CIP2A, SLC2A1, ITGA5, SMARCD2, MKI67, AGFG2, RAB3D, MAD2L1, TM9SF2, H6PD, DUSP9, PLOD2, RALY, RPS13, ATP2A2, SLC30A1, SERPINA1, CKB, NUFIP2, NOMO1, RRBP1, PPP2CA, LAMB1, HSPA14, HK2, GNPNAT1, PLS1, SLC3A2, GGCX, ECH1, TFRC, FKBP11, AK4, CRK, TOP2A, CISD1, SCYL2, AGT, TMEM123, ARFIP1, PAICS, TMED5, LGALS3, PRKAG1, NCLN, RPS17, SLC7A5, CPOX, NIBAN2, SLC43A1, TIAL1, SLC44A1, ARSB, ATP6V1C1, HSP90B1, PC, ACSL4, COL2A1, PVR, STRN3, RPL30, MIX23, RPS29, SPTBN1, APOB, ATXN10, IMPDH1, IMPA2, NIFK, UBE2V2, XTBD1, ATXN2, TF, NDUFV2, CLPTM1, DDX6, UBE4A, AP2B1, ITM2B, HNF4A, CSNK2A2, CYP51A1, PPP3CA, EEF1G, PPP2CB, PCBP1, IGF2BP2, SCD, SFXN1, MTHFD2, DIMT1, SLC39A14, AKR1C1, APOC1, GPI, MIF, PDIA6, GOLM1, PTGES2, LETM1, HGD, RPL37A, PSMD11, MAN2A1, STOML2, IPO7, PRKCA, TMEM9, AGFG1, KIF11, PPP1R7, AGMAT, TGM2, TRIP13, PON2, DNM2, RPS3A, CTPS1, POLD1, FGA, TMEM214, ARHGAP1, SLC1A5, HYOU1, HGS, SRPRB, CLINT1, ATP1A1, MGAT1, ACO1, CCDC47, TXNDC12, ITGA6, SRPK1, ADSS2, ANKRD17, FASN, HPGD, ALDH2, PSAT1, TACC1, ARG1, ALDOC, H1-4, CTSC, LTF, ACSF2, RPS12, RBM28, PPM1A, UGDH, AKAP1, FUBP3, RPL19, YARS1, PDIA5, SPAG5, SLC31A1, SRSF9, RAB3B, LIG3, ITIH2, MAPKAPK5, IDE, TXNDC5, LARP4, SEC24A, CPD, DHRS7, GLUD1, RPL35, RAF1, SULT2A1, TSR1, LSM14B, SAR1B, AFP, RBP4, NONO, ASS1, CRKL, GLG1, MTARC2, CFDP1, FADS1, HADH, OGT, ATP1B3, PDIA4, PROS1, EIF4A1, ERP44, ARHGAP5, RPS15, YBX1, CLUH, ZFR, GCLM, IREB2, GCSH, RTN3, ACADSB, LARP1, TST, ANXA4, SLC16A7, SEC31A, ALB, SAR1A, CARM1, REEP6, KPNA2, ECI2, PARD6B, CMPK1, ENTPD5, MPC2, ARID3A, EGFR, GRHPR, SEC22B, CDK1, CFL2, F2, GEMIN5

Column: CTM2-15-e70270-s003.xlsx-yb2_last_up_1_2-Unnamed_1
Genes (341): MCM5, VPS18, ATXN7L3B, TTC1, C9orf78, ACTR10, PARVA, PSMD10, TSLIG2, VCPIP1, ISG15, ZNF428, NUP133, ZNF622, METTL16, DHX16, ATP6V1B2, GSK3B, CCDC25, UBA3, SNRPF, CASP3, UMPS, NDUFA12, CAPZA1, PTPA, SERINC1, U2AF1, PAFAH1B2, CDC37, HBS1L, SMARCA5, STRAP, PKP2, BPNT1, KPNA6, ABCF3, PLCB3, HIKESHI, EFL1, EPPK1, DHX40, LTA4H, SMTN, VPS26A, SMNDC1, PRPF3, GET4, CDK11B, VPS45, MRPL1, NUDCD2, PELO, ATG3, NOLC1, HNRNPA0, GBA1, LRRC57, RRAS, TWF1, DNAJA2, CDC5L, NPC2, SKIC8, ACO2, ABHD14B, UBLCP1, YWHAG, GOLGA2, CEMIP2, TCOF1, NAGK, NUBPL, STX12, SCRN1, PPIH, KHDRBS1, TFCP2, CD2BP2, MCTS1, MRPS24, CETN2, PEX19, VPS35, TRMT11, TOMM22, YIPF5, RAB2A, GLS, PHF3, CCNH, ANXA7, CMAS, CDK6, NMT1, VAT1, FLAD1, AASDHPPT, AK1, PSMC3, RAB11FIP1, USP39, VN1R5, TOR1AIP1, KDM3B, PRPF19, YIPF6, CSRP1, CTNNBL1, MITD1, ADD3, RAP2B, ABCB11, RAB18, AHSA1, SNRPD1, EPCAM, GANAB, ARFGEF1, NT5C2, PTK2, FKBP7, NEMF, PDCD4, DYNLT1, CTPS2, METTL14, UBL5, CCAR2, HARS1, CLCN7, SLU7, MYH9, MRPL21, NCSTN, TES, DCK, ANXA1, APEH, TIPRL, HEXA, ACTBL2, LAMP1, TACO1, RIC8A, ATP6V1B1, TSN, ARID1A, STXBP1, PARN, FNBP4, PPP1R8, TSG101, VIM, CCDC9, LARP7, PCNA, STAT3, PBXIP1, NCBP2, TRA2A, MYH14, GTF2F2, YLPM1, EIF4A2, DYNLL2, HSD17B11, YWHAH, CPSF7, CAPZB, ZW10, ACOX3, PSMC6, PAFAH1B3, SBDS, MED4, CD276, DIS3, HNRNPH2, RANBP3, WDR6, CASP6, CRNKL1, ATP6V1D, FBXL12, DHX38, CXADR, DDX23, PLD3, TRAPPC5, IDH3B, FAHD1, PDCD6IP, ZC3H18, HEXIM1, RABL6, RHOB, TP53I3, CPM, NUDT5, GNPDA1, RBBP5, CORO1B, ADPRS, RAC1, PLCG1, PHF5A, CDC34, SPNS1, POLDIP3, USP5, RAB5A, CDH2, CPSF6, TSPAN6, YWHAZ, ACTL6A, HNRNPF, NUBP2, AP4S1, RBM4, DECR1, HAT1, RAB5C, DYNLRB1, ANXA3, LUC7L, LUC7L2, CSRP2, FSCN1, AKAP8L, RAB11A, PRPF4, PDLIM5, NUCKS1, DNAJA1, F11R, MESD, LYPLA2, COPG2, PPCS, CWF19L1, NUP85, TARS2, TRIM26, COIL, SLTM, RETREG3, LMNA, GOPC, UNC45A, DNAJB6, NUP37, ZC3H4, PDXP, GTF3C3, NOSIP, GET3, RAB4A, KIFC1, TPM4, APEX1, CTDP1, TUBB2B, DHRS4, GINS4, AS3MT, G3BP2, NUMA1, NUTF2, TAX1BP3, YWHAB, NTMT1, PTPN11, EZR, CSK, EIF6, DSTN, AAGAB, YWHAQ, FBLIM1, SUGP2, RBFOX2, STMN1, UPF3B, CHMP1B, TCAF1, FXR2, CLDN6, DYNLL1, MRPL2, RP2, TP53, NRAS, PTBP3, OGFR, BROX, NSUN4, SLC35F6, LSM6, MAP4K4, FDPS, SUN2, TTYH3, CTH, SERPINH1, MRPS22, RECQL, GRIPAP1, YTHDC2, QTRT1, NASP, TACC3, NES, THOP1, DNAJC8, CWC27, WDR1, AQR, TRAPPC3, LONP1, NFKB2, CYRIB, ZCCHC3, RAB3GAP1, AAMP, PPP1CB, SDF2, RTF2, CD59, NEDD8, IRF2BP1, DYNC1I2, MDH1, TAGLN, CCAR1, ME1, APOL2, MRE11, ENPP4, RAB30

Column: CTM2-15-e70270-s002.xlsx-yb3_last_down_1_2-Unnamed_1
Genes (349): CISD2, TK1, RPS6KA3, CA2, GOLGB1, MPC2, ADRM1, ZC3H15, PFDN2, ALB, CCAR1, GRWD1, H1-4, GTF2F1, QPRT, AGT, PAFAH1B2, SDHB, DNAJB1, POLE4, HSP90AA1, TSPAN3, ADD3, GCAT, RPA3, DDX46, NUDT16, RPL12, NONO, RPL24, GPC3, EXOSC10, MKI67, SMC1A, CALD1, ACSL4, GATA6, ASS1, HMOX1, HMGCS1, KIF4A, TCAF1, ACADSB, UGP2, IWS1, ROCK1, SMC4, TMEM230, NCAPH, SERPINA1, DDB1, PRKAG1, PRPF4, ITCH, AP3B1, TMEM41B, RAB24, EIF3J, RPL19, HAGH, SLBP, RRM2, PPAN, LSM14B, NFATC2IP, GNL3L, PBK, CHMP4B, RFC4, TRIP13, RCN1, MSI2, RPS3A, USP39, MCM7, ASGR1, LSM4, PLOD2, ATXN10, SLC7A5, DYNC1I2, SRP14, TCOF1, DDX47, GNPNAT1, ETFB, HPGD, TOLLIP, BRIX1, RPL11, CDK1, DEK, APOA1, RRP1B, MCFD2, TDP2, SRSF9, CHD4, NUP50, RPL34, EIF5B, PARD6B, ARL6IP1, RPL10A, FXR1, FADS1, GOLPH3, AIP, APOC3, HNMT, RPS7, NDRG1, TYMS, VRK1, SKP2, VTN, PAK2, RPL35, H6PD, SAR1B, RBM26, DNMT1, SPTBN1, PPIL4, PGM1, AS3MT, ERP29, GIGYF2, GEMIN5, CP, COPE, RBM34, EXOSC9, AARSD1, RPL22, GGH, PDZK1, RPS17, DHFR, DDX39A, RBM42, CERS2, CAST, PPM1G, RPA1, EIF1AX, ALKBH5, COX20, RPL36, RHPN2, H1-1, TMA16, DDX6, TMEM263, SERPINB1, AHCYL1, NOC3L, MAP2K6, SDE2, SUMO1, ISOC1, TOP2B, SLC31A1, ABHD10, TMT1A, F2, SYNJ2BP, PFDN4, GATC, NAGK, RPS16, SLC39A14, ZC3HAV1L, QRICH1, KIF23, VPS4B, HADH, STMN1, RBX1, DDI2, FANCI, HPRT1, COX17, GABARAPL2, TACC1, WDR74, ECHDC1, KIF5B, SRP9, HNF4A, CHLSN, PAPOLA, DNAJC2, MCM4, HSPA4L, GSTO1, TMX1, UBE2T, RCN2, RCE1, MCM5, PCNP, FAM162A, LYAR, RPL23A, KYAT3, AMBP, RFC1, GPATCH4, SRSF11, RBP4, PCBD1, RPL13, TST, RPL37A, SLC2A1, KTN1, RTN3, UBA5, NUP210, MSH2, CDK11B, VBP1, SMIM20, RBM17, DMAC2, TRMT112, LSM1, SUPT6H, DDX52, DDX41, TOP2A, TRAP1, TPX2, MAGT1, RPL21, PGP, MCM2, TRIR, PGK1, RPS15, RPL8, ALDOC, ARG1, ANP32E, CUL4B, UCHL5, SULT2A1, NAA50, PNPO, BCCIP, CTCF, GRB2, CHTOP, SMC3, AFP, PFDN5, HMGB2, HGS, A1CF, PCYT1A, RBBP7, ORC3, SARNP, DKC1, B4GAT1, TF, CIP2A, AURKA, SARDH, RPL5, SCP2, DSP, CKS2, CRNKL1, ENOPH1, PDAP1, SEC63, TSPAN8, PCNA, RPL7A, SSB, CHCHD2, SCFD1, RPLP0, PPP2R1B, KPNA2, CHERP, SAE1, ABCF1, UBA2, RFC3, POGZ, MYCBP, ENAH, WDR18, NCAPG, MAL2, HSP90B1, DRAP1, SEPTIN2, NCAPD2, NHERF1, RDX, HMGN1, MAP4K4, DCPS, BZW2, HGD, ANP32B, NAP1L4, SMC2, STRN3, REEP6, C11orf98, BAZ1B, SMAD3, WNK1, RECQL, EIF4G2, NF2, LIG1, PELP1, NOC2L, YBX1, NKAP, MTDH, DRG1, GOLGA4, PM20D2, SSRP1, RPL30, SUPT16H, IARS2, DUSP9, MTAP, IREB2, DUT, TMEM70, RPS29, SUGP2, NHP2, NAP1L1, SEC62, GNAS, FABP1, AK3, ERLIN2, RPS25

Column: CTM2-15-e70270-s001.xlsx-yb3_last_up_1_2-Unnamed_1
Genes (313): VPS26A, JUP, TPM4, MCCC2, IRGQ, APEH, SDCBP, VN1R5, VIM, SOD2, ARIH1, UCHL1, AMPD2, GK, GNPAT, GRIPAP1, ACO2, BLMH, NRBP1, DBT, ARHGAP18, NFKB1, AKR1C2, EPPK1, YWHAZ, PAFAH1B3, PPP2R2A, NUP153, GANAB, CLCN7, ARHGAP17, DPYSL2, RETREG3, MARCKSL1, CSRP1, ABCC5, SQSTM1, NOLC1, STIM1, DNPH1, ANKRD52, PRRC2A, GOLGA2, ANXA7, VAT1, PDCD10, CYFIP2, C9orf78, NFKB2, SELENOT, CEACAM1, MYL6, TMEM43, DLG1, AKAP13, DSG2, HTT, ATG4B, SDF4, HSPB1, MRFAP1, ARPC5, KRT19, MAPRE1, THOP1, STMN2, MRPS6, UBLCP1, RTL8C, UNC45A, NRAS, LYZ, TSPAN13, CASP6, MAP4, SLC6A6, AKR1B1, CD63, MEX3D, AKAP8, S100A4, CSK, CHMP1B, CAB39, STX12, ALG6, ZW10, SLC38A2, HNRNPH2, GRN, S100A6, CLDN6, YIPF5, COTL1, ZYX, RAB5C, REEP5, XPO7, QSOX2, RAB13, COL14A1, PALM2AKAP2, SLC1A5, GDI1, FLRT3, PAPSS1, EHD1, EZR, NAPRT, PEA15, CSRP2, SLC16A1, HEBP2, TP53, PTMA, PLD3, NFYB, NDUFB8, ARHGEF2, MFN1, TFRC, UBFD1, FTH1, MRPS25, SERINC1, MRPL23, LRRFIP2, RHOB, ITGB5, TIPRL, FTL, FARP1, ACAA1, VAC14, SF3B4, DNAJA2, TXLNG, TOMM22, ACACA, HEXIM1, IL18, NUP35, HSPA2, CLCC1, CD47, ANXA2, ITPA, DDAH2, NPTN, MEMO1, TES, NDUFAF3, SCRN1, PHF5A, A2M, PAWR, MYL6B, G3BP2, AHNAK, AKR1C1, ATP2B1, RAP2B, ITGA6, FNDC3B, MPZL1, CEMIP2, LASP1, SFN, LCP1, ANXA11, LAP3, NUTF2, EML4, CLIP2, TBC1D4, ITGAV, CD320, S100A11, NUFIP2, BSG, GJA1, NSF, TTC1, MYH9, GMFB, GALNT4, L2HGDH, SH3GLB1, KDM2A, CNBP, YWHAQ, ISG15, GLDC, SLC25A6, MESD, IQGAP1, CAPN1, FXR2, SELENOM, ARPC1B, NT5C2, OGFR, TXLNA, SEC13, FBXO2, TFCP2, SPATS2, SULT1A1, PYGM, CNN2, CNOT12, TTYH3, CLTB, RAB5A, MTPAP, PYGB, PLIN3, FBLIM1, PLBD2, ZPR1, NQO1, NDUFA7, MARCKS, PDLIM7, NOSIP, FSCN1, LMNA, GLS, SLC6A14, YTHDF2, TRIM28, SLC38A1, UBE2L6, NADK2, KPNA6, RANBP3, CAPNS1, PURB, H1-0, PTGR1, HIKESHI, H1-10, EPHA2, DUSP3, AGR2, NDUFS2, ZCCHC3, CNN3, ATAD1, BCS1L, TUBB2B, UGDH, ALDH18A1, TIMM44, YWHAH, ELP1, NES, SLC25A4, YBX3, RBP2, F11R, NME2, COIL, ARF6, SLC18B1, MYO1B, SERPINH1, MED4, UBL5, RAD23A, PFN1, CDK9, GBP2, EIF4A2, ATP1B1, ESYT2, EPHX1, UBP1, ITGA2, SORD, LRP1, CTTN, CCDC22, PROM1, SCGN, HS1BP3, EBP, ANXA1, ALDH3A2, WDR1, NUDT4B, STAT3, FABP5, CLIP1, SUMO2, ECI1, RARS2, PAF1, PAPSS2, AAMDC, PRAF2, ABI1, SFT2D3, NTMT1, HEXB, PLS3, RBPJ, NDUFA8, SDC4, VASP, CORO1C, RAB30, CDH2

Column: CTM2-15-e70270-s006.xlsx-yb540_last_down_1_2-Unnamed_1
Genes (363): TF, NOMO1, AKR1C1, ARHGAP1, TMEM263, LDHA, HSP90B1, HK2, SERPINA1, IGF2BP2, CTSC, AMBP, HSD17B4, NQO1, GRHPR, NUDT16L1, LTV1, RAF1, MAL2, RPL36, SLC18B1, ITGA6, IDE, POR, TRMT10C, H1-1, SPTBN1, AGT, MGAT1, RCN1, CTNND1, BIN1, FGG, RBM28, TMEM214, VKORC1L1, HMGN1, SDC4, NIBAN2, ERGIC1, APOE, WNK1, ACOX1, GNL3L, CAP1, RPS3A, ARID3A, SLC31A1, RPL10, CKS2, SARDH, CFL2, TMEM87A, FAM162A, NHERF1, BID, PPAT, MKI67, RRBP1, SRM, PCBP1, PRMT1, MVD, AGMAT, PAICS, RPL30, CLUH, TBL2, HNF4A, NT5E, RPS29, EEF1A2, CARM1, P4HA1, LYRM7, DIABLO, EEF1G, GC, ECH1, ACSF2, RBM3, NONO, UBE2M, PLOD2, PPP2CB, LGALS3, RPL37A, XTBD1, MIX23, CLPTM1, NUFIP2, SDC1, TJP2, RPS16, ASAH1, ALDH18A1, PC, DUSP9, ERP44, COPG1, SOD2, PDE12, ACSL1, MAD2L1, RALY, ATP2A2, GSPT2, COL2A1, GOT2, AHNAK, AGFG1, UBE2V1, SLC67A1, RTN3, UBE2V2, PON2, RPS20, TMEM97, MAN2A1, SRSF9, SRPRB, PROS1, ASGR1, DDI2, ERAL1, ANPEP, PHGDH, NUP50, CFDP1, DIMT1, CA2, TOLLIP, MAPKAPK5, ACSL4, FKBP11, SLC17A5, FAF2, AFP, PROM1, DHCR24, ICAM1, YARS1, KIAA0319L, SEC22B, CANX, KPNA2, ASS1, CIP2A, ALB, ROMO1, PRRC2A, RPS15, DDX52, DNAJA3, HSPA8, UBA5, RAD21, SLC16A3, SLC6A6, RHOC, GIT2, PTGES2, ARG1, NCAPH, SPATS2L, MGLL, COMMD3, POLD1, STOML2, MPC2, RPL23A, CHKA, SEC62, PAPOLA, TST, INF2, TFRC, M6PR, AGFG2, SEC24D, APOA1, ATP6V1C1, CALR, SFXN1, RBP4, HPGD, CKB, HGD, CLPP, PGM1, RPLP2, RPL19, SKP2, RPS24, CPOX, DNM2, SLC2A1, SLC6A14, FADS1, RPL12, ARFIP1, TRAP1, RPLP1, ARSB, AP2A1, YBX1, AHCY, PPP2R1B, CISD1, EIF2B3, NUDT1, PABPC4, TNPO2, TSR1, MTHFD2, CPVL, ARF1, RAB8B, RPLP0, TOMM70, EIF4A1, PCBD1, MAP2K6, AP2M1, WFS1, HEBP2, APOB, ATP1A1, PVR, GATM, ACADSB, SULT2A1, SCARB1, GAPDH, NDUFAF2, GABARAPL2, RPS13, RPN2, SLC7A5, LYZ, CPD, TXNDC5, PEG10, DNAJC2, PUM1, CTNNB1, LRP1, GPI, PARD6B, SEC24B, CTPS1, PPP1R7, HP, IREB2, SEC24A, COX20, ANXA6, HM13, SEPTIN9, CDC42EP1, REEP6, H1-4, ADSS2, TXNDC12, SLC1A5, PPP6R2, B4GAT1, NDRG1, HDLBP, SCD, AK4, FASN, DCTPP1, ITIH2, FN1, HSPA14, LAMC1, RPS7, CHCHD2, SLC11A2, OAT, IGF2R, DDOST, TGM2, MAT2A, GAMT, SEC23B, NOB1, GPHN, NADK2, HMOX1, PDIA5, ARHGAP5, GPC3, RALGAPB, LAMB1, RAB3B, SLK, SMAP1, MIF, TMT1A, PLOD1, GNPNAT1, EIF4G1, GLUD1, ZC3HAV1L, TUBB2A, SAR1B, STRN3, LARP1, MSMO1, CMPK1, APOC1, SLC3A2, GLG1, C1orf174, TTC38, ANO10, PPP1CC, DNM3, GALNT1, DDX6, PDZK1, ATP1B3, ALKBH5, FGB, MPZL1, PCYT1A, UGDH, CTSZ, EGFR, PDIA4, SLC38A1, SLC39A14, CRKL, NT5DC2, GOLM1, RPL10A, COASY, LTF, TM9SF2, AKAP1, GNAS, FGA, IPO7, GEMIN5, ALDH2, TOP2A, FASTKD4, SERPINC1, CYP51A1, CDK1, PSAT1, SCYL2, RACK1, TRIP13, RPL35, RPL5, PFN2, CCDC47, RPS6KA3, ARHGAP18, DAD1

Column: CTM2-15-e70270-s008.xlsx-yb540_last_up_1_2-Unnamed_1
Genes (330): YTHDF1, SDHAF4, EBP, SKIC8, PRPF4, PPP1CB, FKBP15, ITPA, PAXBP1, BCL2L13, G3BP2, OGFR, CDK2, CORO7, TRIOBP, CTH, VPS35, PAWR, CDC37, ME1, PDLIM5, UBLCP1, EIF5B, SSH3, EMC2, UBXN1, YIPF5, STAT3, ANXA1, SCRN1, ADPRS, SAP18, LMNA, CSRP1, SNRPB2, MYH14, NUTF2, ABCB11, H1-10, PDCD6IP, CDK6, RO60, BAX, PTPN11, NAGK, HSPA2, VIM, MEX3D, YWHAQ, TBCB, RAB5A, SF3B4, STX18, HSD17B11, FDPS, TRAPPC3, EMC8, GCA, EDC3, PSMC3, NOSIP, DDX23, IWS1, RNF170, NXF1, SYNJ2BP, TCOF1, TCAF1, NUP133, CHMP1B, EIF6, ATP6V1B1, STXBP1, GRIPAP1, TIPRL, NDUFS2, SUMF2, DIDO1, PPIL4, DECR1, OTUB1, COIL, RAB30, ASF1A, PREB, CPM, CCAR2, MRPS25, CAB39, PCNA, YWHAG, ANXA3, CSRP2, DHX16, FSCN1, NUDT5, AASDHPPT, TAGLN, EZR, EXOC7, DIS3, CCDC9, ATP6V0D1, MESD, PIN4, GTF3C3, UBA3, VAPB, ACTL6A, HEXA, TRA2A, LUC7L3, WDR26, TOR1AIP1, NCBP2, RBBP5, PHF3, LMCD1, MMUT, ATP6V1B2, APEH, PPIH, ISG15, UTP3, ZC3H18, ACTB, PPIE, TP53I3, NCSTN, GBA1, CCDC43, XRCC1, CDK11B, SLTM, DNAJB6, GET3, NAPRT, STX6, RAB18, NARF, UMPS, DYNLL2, PGLS, RECQL, TRMT1, RETREG3, STX10, TTYH3, CD276, NMD3, UNC45A, RAC1, ASNS, ZW10, SNRPF, GNPDA1, SNRPD1, PTK2, CSTF3, SUGP2, HNRNPA0, HNRNPH2, GTF3C4, RNPS1, LYPLA2, OSBPL8, HAT1, CTPS2, ATP6V1D, PEX3, SART1, SLU7, UQCC2, RAB5B, GANAB, EPHA2, TPM4, PRPF3, PBXIP1, CORO1B, LPP, VPS16, FBLIM1, SRPK2, TSN, SBDS, PTPA, ZNF622, TP53, NOLC1, NFKB2, MYH9, PSMC6, HARS1, NUP85, YWHAZ, ATG3, PPCS, RANBP3, IRGQ, BNIP1, XAB2, DNAJA2, DDB1, EIF4A2, SAFB, DERPC, ZCCHC3, CARS1, MCTS1, CASP3, YWHAH, VPS45, EXOSC7, TMEM230, ARMCX3, RAP2B, THOC6, TES, ZRANB2, PHF6, NUCKS1, CYRIB, MPDU1, OXCT1, DUT, XPNPEP3, TOMM22, ECI1, CSK, MT-CYB, TAX1BP3, HDGFL2, RABL6, CBFB, PRPF19, C9orf78, TSG101, PLD3, SERPINH1, LAMTOR3, DYNLRB1, NES, GHITM, THOC5, HTRA2, KHDRBS1, CIRBP, TRAPPC4, LIPA, DCAF8, FAHD1, PPP1R8, AFDN, KPNA6, F11R, FXR2, THOP1, CASP6, CLDN6, ZNF428, DHRS4, EFL1, DCK, TRAPPC2L, GMPR2, VPS18, CFAP298, ARIH1, GDI1, RAD23A, MEN1, LAMP1, SEC16A, ITGAV, DHX38, EPCAM, THUMPD1, PSMD10, BPNT1, AKAP8L, DYNC1I2, MRPL44, CPSF6, PKP2, NPC2, RBM4, USP39, ANXA7, POLR2D, SARS1, CMAS, NT5C2, WDR1, DNAJA1, CDH2, PDCD6, RAB11A, STX12, DUSP3, CAPZA1, HEXIM1, FBXL12, SNRPA1, EPPK1, MYADM, PPIL3, ATP6V1A, THOC2, NGDN, TWF1, ABRAXAS2, USP5, ARHGEF18, GET4, NECAP2, POLR2C, UAP1L1, NUMA1, ARFGEF1, TRIP6, NMNAT1, MDH1, KRT19, LONP1, TSPAN6, CEMIP2, RHOB, U2AF1, DSTN
